Paper: PMC9866683
Gene lists read by software from the paper's tables and supplementary files (Rummagene). Names were converted to human gene symbols, whatever the organism studied; row order is not kept.

Column: pharmaceuticals-16-00047.nxml--Name
Caption: AKT1, SLC6A3, SRC, SLC6A4, SLC6A2, CHRNA4, DRD2 and GRIN2B were identified, as shown in **Table 1**  Details of core targets of JM25-1 against IBSAKT1SLC6A3SRCSLC6A4SLC6A2CHRNA4DRD2GRIN2B
Genes (8): AKT1, CHRNA4, DRD2, GRIN2B, SLC6A2, SLC6A3, SLC6A4, SRC
